Paper: PMC7414858 (part 6 of 15)
Gene lists read by software from the paper's tables and supplementary files (Rummagene). Names were converted to human gene symbols, whatever the organism studied; row order is not kept.

Column: 41467_2020_17405_MOESM8_ESM.xlsx-BM36_DE_PATH_Dx-Unnamed_1
Caption: additional brain regions in the MSBB dataset, the superior temporal gyrus (BM22, Supplementary Data **5**)  Supplementary Data 5
Genes (2204): A2M, A4GALT, AARSD1, AASDHPPT, ABCA1, ABCC12, ABCC8, ABCD4, ABCF2, ABCG8, ABHD15, ABHD4, ABI2, ABL1, ABLIM1, ABRACL, ACAN, ACAP1, ACP1, ACP5, ACSF2, ACSL6, ACTL6A, ACTMAP, ACTR1A, ACVR1, ADAM11, ADAM12, ADAM19, ADAM33, ADAMTS1, ADAMTS2, ADAMTS3, ADAMTSL3, ADCY1, ADCY8, ADCYAP1, ADCYAP1R1, ADD2, ADGRA3, ADGRB3, ADRA1A, ADRB2, ADTRP, AEBP1, AEN, AFF1, AFG3L2, AGBL4, AGER, AGFG2, AGK, AGL, AHCYL2, AHNAK, AIG1, AKAP19, AKAP6, ALDH3A2, ALDOC, ALPK1, AMER3, AMIGO1, AMN1, AMOT, ANAPC1, ANAPC10, ANAPC13, ANGPT1, ANK2, ANKFY1, ANKLE1, ANKMY2, ANKRD40, ANKS1B, ANO3, ANO6, ANTXR1, ANTXR2, ANXA1, ANXA2, ANXA5, ANXA6, ANXA9, AOC3, AP2M1, AP2S1, AP3M2, APBA3, APBB1, APLN, APLNR, APOBEC3C, APOBEC3F, APOBR, APOL1, APOL3, APOL6, APP, APPL2, AR, ARAP1, ARF5, ARFGEF2, ARHGAP15, ARHGAP17, ARHGAP20, ARHGAP26, ARHGAP27, ARHGAP30, ARHGAP31, ARHGAP42, ARHGDIG, ARHGEF10, ARHGEF10L, ARHGEF25, ARHGEF26, ARHGEF40, ARHGEF5, ARHGEF6, ARHGEF9, ARL15, ARL6IP1, ARL6IP6, ARMCX1, ARMCX4, ARMCX5, ARMH4, ARPC1A, ARPC5L, ARRDC4, ASAH2, ASAH2B, ASAP3, ASB16, ASB8, ASCL1, ASH2L, ASIC2, ASMTL, ASNS, ASPHD1, ASXL2, ATCAY, ATF7, ATG16L1, ATL3, ATOH7, ATP10D, ATP11C, ATP1A2, ATP2B1, ATP5F1A, ATP5F1B, ATP5MC1, ATP5ME, ATP5PD, ATP6AP1, ATP6AP2, ATP6V0A1, ATP6V1A, ATP6V1B2, ATP6V1C1, ATP6V1D, ATP6V1E1, ATP6V1F, ATP6V1G2, ATP6V1H, ATRN, ATRNL1, ATXN1, ATXN10, ATXN7L3B, AXL, B3GALT2, B4GALT1, B4GALT6, BABAM2, BAG3, BAG4, BAMBI, BAZ1A, BAZ1B, BBS7, BCAP29, BCAP31, BCAR3, BCAS2, BCAS3, BCL11A, BCL2, BCL6, BCL7C, BDH1, BEND5, BEX1, BEX2, BEX3, BEX4, BEX5, BGN, BHLHE41, BICDL2, BLID, BMERB1, BMF, BMP1, BMP2K, BMPER, BMPR1A, BNC2, BNIP2, BNIP3, BPTF, BRAF, BRD7, BRD8, BRI3, BRINP2, BSCL2, BST1, BTBD10, BTC, BTK, BTN2A2, BTN3A1, BTN3A2, BZW2, C10orf105, C11orf87, C12orf43, C12orf75, C15orf61, C1QTNF1, C1QTNF5, C1S, C1orf115, C1orf56, C1orf74, C1orf87, C2CD5, C2orf15, C2orf80, C3, C3AR1, C3orf80, C4A, C4B, C5orf22, C9, CA10, CA2, CA7, CABP1, CACNA2D1, CACNA2D3, CACNB4, CACNG3, CADM2, CADPS, CADPS2, CALCOCO2, CALD1, CALHM1, CALM2, CAMK1G, CAMK2A, CAMK4, CAMLG, CAND2, CAP2, CAPG, CAPN2, CAPRIN2, CAPS, CARD6, CARD8, CASC3, CASP10, CASP6, CASP7, CASP8, CAV1, CAVIN1, CBLB, CBS, CCDC102A, CCDC146, CCDC158, CCDC160, CCDC175, CCDC184, CCDC51, CCDC80, CCDC81, CCDC85A, CCKBR, CCL2, CCSER1, CD109, CD151, CD180, CD200, CD22, CD37, CD4, CD44, CD58, CD59, CD68, CD74, CD81, CD84, CD86, CD99, CDC14A, CDC25A, CDC40, CDC42EP4, CDC42SE1, CDC42SE2, CDCA5, CDH10, CDH12, CDH18, CDH8, CDHR3, CDK18, CDK2AP1, CDK5, CDK5RAP2, CDKL5, CDKN2A, CDKN2B, CDKN2D, CDYL, CEBPA, CEMIP, CEP128, CEP15, CEP68, CERS1, CERS2, CES1, CFAP20, CFAP206, CFAP43, CFAP47, CFAP54, CFI, CFLAR, CGN, CGNL1, CGREF1, CHCHD6, CHD4, CHDH, CHGB, CHI3L1, CHI3L2, CHL1, CHML, CHN1, CHRAC1, CHRD, CHRM1, CHRM3, CHST11, CHST6, CIAPIN1, CIITA, CIMIP2A, CIPC, CISD1, CKMT1A, CKMT1B, CLASP1, CLBA1, CLDN15, CLDN16, CLDN18, CLEC18B, CLEC1A, CLEC2L, CLEC7A, CLK3, CLN3, CLSTN1, CLSTN3, CLU, CMAS, CMKLR1, CNGA3, CNIH3, CNKSR3, CNN3, CNPY2, CNPY3, CNR1, CNRIP1, CNTLN, CNTN1, CNTNAP5, CNTRL, COA7, COG1, COL12A1, COL14A1, COL18A1, COL19A1, COL1A1, COL1A2, COL24A1, COL26A1, COL27A1, COL3A1, COL6A2, COL6A3, COL8A2, COLEC12, COLGALT1, COPG1, COPS7A, COPZ2, COQ6, CORO1B, CORT, COTL1, COX11, COX4I1, COX5B, COX6B1, COX6C, CPM, CPNE4, CPNE9, CPQ, CRACDL, CRACR2B, CRB2, CREB3L2, CRK, CRTAP, CRTC3, CRY1, CRYAB, CRYM, CSF1, CSMD1, CSMD3, CSRNP3, CSTF2, CTDSP2, CTNS, CTSS, CTTNBP2NL, CXCL10, CXCL16, CXCL5, CXCR6, CYB5D2, CYP20A1, CYP26B1, CYP27A1, CYP2C8, CYP2E1, CYP4A22, CYP4X1, CYRIA, DAAM1, DAB2, DACH2, DCAF12, DCAF4, DCAF6, DCBLD1, DCHS2, DCLRE1C, DCT, DCTN1, DCTN2, DCX, DDAH2, DDB1, DDIT4L, DDR1, DDR2, DDT, DDX1, DDX10, DDX24, DDX25, DDX28, DDX60L, DENND2D, DENND5A, DFFA, DGAT2, DGKB, DGKD, DGKI, DHRS11, DHRS7B, DHX35, DIRAS1, DIRAS2, DLG3, DLGAP1, DLGAP2, DMAC1, DMD, DMRTC1, DMXL2, DNAAF11, DNAH11, DNAJC18, DNAJC19, DNAJC3, DNAJC5G, DNAL4, DNALI1, DND1, DNM1, DNM1L, DOC2A, DOCK1, DOCK10, DOCK2, DOCK3, DOK1, DOP1B, DOT1L, DPCD, DPEP2, DPF3, DPH2, DPP10, DPP6, DPYSL3, DRAXIN, DRC2, DRC5, DRD5, DRP2, DST, DTD1, DTNA, DTNB, DTX3L, DUSP18, DYNC1I1, DYNC1LI1, DYNC2LI1, DYNLT3, DYRK3, DZANK1, DZIP1L, DZIP3, EBF1, EBI3, EBNA1BP2, ECE1, ECI1, ECM2, EDA, EDA2R, EDEM2, EDF1, EEIG2, EFCAB14, EFHD1, EFNA4, EFNB1, EFNB2, EHD2, EHD4, EID2, EID2B, EIF1B, EIF2B3, EIF3M, EIF5B, EIPR1, ELAVL2, ELAVL4, ELF1, ELK3, ELK4, ELN, ELOB, ELOVL5, ELP6, EMILIN1, EML6, EMP1, EMP2, EMP3, ENAH, ENGASE, ENO2, ENPP5, ENTPD3, ENTPD6, ENTREP1, ENY2, EPB41L3, EPCIP, EPHA3, EPHA5, EPHX1, EPHX4, EPS8, EPX, ERBIN, ERC2, ERI3, ERICH3, ERMAP, ERV3-1, ESRP2, ETFBKMT, ETV1, EVC2, EVI2B, EXOC6, EXT1, EYA2, EZH2, EZR, F2RL1, FAAH2, FAM107A, FAM111A, FAM114A1, FAM120C, FAM131A, FAM131B, FAM162A, FAM162B, FAM167A, FAM174A, FAM181B, FAM20A, FAM20C, FAM217B, FAM222A, FAM3C, FAM81A, FANK1, FARSA, FARSB, FAT1, FAXC, FBLL1, FBLN1, FBXL2, FBXL7, FBXO32, FBXW7, FCER1G, FCGRT, FEN1, FGF1, FGF12, FGFR1, FGFR4, FGFRL1, FHL2, FIBP, FILIP1L, FKBP10, FKBP11, FLI1, FLNA, FLNC, FMNL2, FN1, FNBP1, FNDC3B, FOCAD, FOXJ1, FOXN3, FOXO1, FOXP2, FOXRED1, FPR3, FREM3, FRMPD4, FRY, FSCN3, FSTL1, FSTL3, FSTL5, FTL, FTO, FUNDC1, FXYD3, FXYD5, FXYD6, FXYD7, FYCO1, FYN, FYRD1, FZD7, G3BP2, GAB3, GABARAPL1, GABBR2, GABPB2, GABRA1, GABRA3, GABRB2, GAD1, GALM, GALNT10, GALNT14, GALNT15, GALNT17, GAP43, GAREM1, GARNL3, GAS7, GATB, GBP1, GBP2, GBP3, GBP4, GCH1, GCNT4, GDA, GDAP1, GDF1, GDF11, GDF7, GDPD2, GEM, GEN1, GFAP, GFRA2, GGCT, GGNBP2, GHITM, GIMAP1, GIMAP2, GIMAP8, GIPC3, GIPR, GJB6, GLI2, GLI3, GLIS2, GLIS3, GLMN, GLOD4, GLRB, GLS2, GLT1D1, GLTP, GLYR1, GMNC, GNA12, GNB5, GNG12, GNS, GOLIM4, GOPC, GOT1, GPALPP1, GPHN, GPI, GPM6A, GPNMB, GPR137C, GPR150, GPR157, GPR158, GPR179, GPR61, GPRASP1, GPRASP2, GPRC5A, GPRC5B, GPSM3, GRAMD2B, GRB14, GRIA2, GRIA3, GRIA4, GRIK1, GRIK2, GRIP1, GRIPAP1, GRM5, GRM7, GRM8, GSK3B, GSN, GSS, GSTA4, GTF2IRD1, GUCY1B1, GYPC, H2AC11, H2AC8, H2BC21, H4C9, HAP1, HARS1, HCN1, HDAC1, HDGF, HEATR5A, HEATR5B, HECW1, HECW2, HEG1, HELZ2, HENMT1, HEPH, HERC1, HERC5, HEY2, HFE, HGSNAT, HHATL, HHEX, HIBCH, HIC1, HIGD1A, HIPK1, HIPK2, HLA-DMA, HLA-DMB, HLA-DOA, HLA-DPA1, HLA-DPB1, HLA-DRA, HLA-DRB1, HMBOX1, HMCES, HMG20B, HMGCLL1, HMOX1, HNF1A, HNRNPH1, HOMER3, HPCA, HPGDS, HPRT1, HPS3, HPS6, HPSE, HSD11B1L, HSD17B14, HSPB1, HSPB2, HSPB3, HSPB7, HSPB8, HTR2A, HTR3B, HTR4, HTR5A, HVCN1, HYLS1, ICA1, ICA1L, ID3, IDH3B, IFI16, IFIH1, IFITM3, IGDCC4, IGF2, IGFBP5, IGFBP7, IKBKB, IKZF1, IL10RA, IL12RB2, IL13RA1, IL16, IL17RD, IL1RAPL2, IL32, IL36R, IL6R, INHBB, INPP4A, INPP5D, INPPL1, INS-IGF2, INSM2, INSRR, INSYN2B, IPCEF1, IQCK, IQGAP1, IRAK2, IRF1, IRF2, IRF2BP2, IRF5, IRGQ, ISG20, ITFG1, ITGA10, ITGA5, ITGA6, ITGA7, ITGAL, ITGAX, ITGB1, ITGB2, ITGB5, ITGB7, ITIH2, ITPKB, ITPR1, ITPR2, ITPR3, ITPRID2, ITPRIP, ITPRIPL2, IWS1, JAKMIP1, JAM2, JAZF1, KALRN, KANK2, KANSL1, KAT6A, KBTBD4, KCNAB1, KCNB1, KCNB2, KCNC2, KCNE3, KCNE4, KCNF1, KCNH1, KCNIP4, KCNJ10, KCNJ14, KCNJ2, KCNJ5, KCNQ3, KCNS1, KCNS2, KCNT2, KCNV1, KCP, KCTD1, KCTD11, KDM1A, KDM1B, KDSR, KHDRBS2, KHDRBS3, KHNYN, KIAA0319, KIAA0825, KIAA1549L, KIAA1755, KIF12, KIF13A, KIF17, KIF3A, KIF5B, KIFAP3, KIFBP, KIRREL1, KLC1, KLF3, KLF8, KLHDC3, KLHDC9, KLHL42, KLHL6, KMO, KMT2C, KRT17, KRT222, LAMA1, LAMA4, LAMB1, LAMB2, LAMC1, LAMP1, LANCL2, LARP7, LASP1NB, LATS2, LCAT, LCLAT1, LCN12, LDB2, LDHA, LDLRAD3, LDLRAP1, LEF1, LETMD1, LGALS3BP, LGALS9, LHFPL2, LILRA2, LILRA4, LILRB5, LIMD1, LIMK2, LIMS1, LIN7A, LIN7B, LINGO2, LITAF, LIX1L, LMO2, LMO4, LMO7, LNP1, LNX1, LONRF3, LOXL3, LPA, LPAR4, LPAR5, LPAR6, LPCAT2, LPIN1, LPP, LRCH3, LRFN5, LRIG1, LRIG3, LRP10, LRPAP1, LRPPRC, LRRC20, LRRC40, LRRC4C, LRRC55, LRRC7, LRRC73, LRRIQ1, LRRTM3, LRRTM4, LSM11, LSM14A, LSM4, LTBP1, LTBP2, LTBR, LTC4S, LTF, LY6K, LYRM4, LYRM9, LZTS2, MACF1, MACROD2, MAD2L1, MAD2L1BP, MAF, MAGED1, MAGEE1, MAGEH1, MAGI1, MAML1, MAML2, MAML3, MAN2B1, MANEAL, MAOB, MAP10, MAP3K13, MAP3K14, MAP3K20, MAP3K9, MAP4K1, MAP4K4, MAP4K5, MAP7D3, MAPK7, MAPK8, MAPK9, MAPKAPK2, MAPRE1, MARCHF11, MARCHF8, MARK1, MAS1, MAT2A, MATN2, MAVS, MAX, MB21D2, MBOAT1, MBTPS2, MCC, MCHR2, MCM4, MCMBP, MCTP1, MCTS1, MDGA1, MDGA2, MDH1, MDH2, MDM2, MDM4, ME3, MEA1, MECR, MED1, MED12L, MED28, MED4, MED6, MED8, MEF2C, MEGF10, MEIS3, METAP1, METRNL, METTL16, METTL26, METTL6, MFAP3L, MFAP4, MFNG, MFRP, MFSD6, MGST3, MICA, MICALL1, MICALL2, MICB, MICOS13, MICU3, MIGA1, MINDY1, MITF, MKKS, MKNK2, MLANA, MLIP, MLKL, MLLT11, MLPH, MMP14, MMP2, MOAP1, MOB3C, MOCS3, MORC4, MORN4, MOV10, MPO, MPPED1, MPPED2, MPST, MPV17L, MPZL1, MRGPRF, MROH8, MRPL2, MRPL21, MRPL27, MRPL30, MRPL32, MRPS21, MRPS25, MRPS9, MRTFB, MRTO4, MS4A14, MS4A6A, MS4A7, MSANTD3-TMEFF1, MSI1, MSI2, MSN, MSR1, MSRB3, MSX1, MTF1, MTFMT, MTMR11, MTMR3, MTMR4, MTMR7, MTSS2, MTUS1, MTX2, MUC15, MXD4, MYCBP2, MYH10, MYH9, MYL5, MYLK, MYO15B, MYO1C, MYO9B, MYOF, MYORG, MYSM1, NACC2, NAGA, NAGPA, NALCN, NALF1, NAP1L2, NAP1L3, NAP1L5, NAPB, NAPG, NASP, NAV2, NAV3, NBEA, NBPF10, NCALD, NCKAP1L, NCKAP5, NCOA1, NCOA7, NCR3LG1, NDNF, NDRG4, NDST3, NDUFA1, NDUFA10, NDUFA2, NDUFA5, NDUFA8, NDUFA9, NDUFB5, NDUFB8, NDUFC2, NDUFC2-KCTD14, NDUFS3, NDUFS5, NEB, NEBL, NECAB1, NECAP1, NECAP2, NEDD4, NEFL, NEGR1, NEK10, NEK6, NEK9, NELL1, NELL2, NEO1, NES, NETO1, NEUROD6, NFATC1, NFATC2, NFATC3, NFATC4, NFE2L2, NFIA, NFKB1, NFKB2, NFKBIB, NGEF, NHSL1, NIBAN2, NICN1, NINJ1, NIPAL2, NIPBL, NIT2, NLE1, NLK, NLRC5, NME1, NMI, NMNAT2, NNT, NOL4, NOMO1, NOMO2, NOMO3, NOP14, NOTCH1, NOTCH2, NOVA1, NOX5, NPC1L1, NPC2, NPFF, NPM2, NPNT, NPTN, NPY5R, NQO1, NR2E1, NRCAM, NREP, NRG4, NRIP2, NRM, NRN1, NRSN1, NRSN2, NRXN1, NRXN3, NSRP1, NTN1, NTN4, NUAK1, NUAK2, NUDCD3, NUDT10, NUP210L, NUPR1, NWD2, NXN, NXPH1, NXPH2, OCA2, OCIAD1, OCIAD2, OGDHL, OGFRL1, OLFM3, OLFML1, OLR1, OPCML, OPN3, OPRM1, ORC6, OSBPL10, OSTN, OTOGL, OTUB1, OTUD7B, OTULIN, OTX1, OVGP1, OXCT1, OXLD1, OXR1, P2RY2, P3H2, PABPC1, PACSIN3, PADI2, PAFAH1B1, PAFAH2, PAK1, PAK2, PAK3, PAK5, PALLD, PAPSS1, PAQR3, PARD3, PARD3B, PARL, PARM1, PARP12, PARP14, PARP4, PARP9, PARVG, PATL1, PAX6, PBRM1, PBX3, PBXIP1, PCDH11X, PCDH11Y, PCDH18, PCDHA1, PCDHA11, PCDHA12, PCDHA13, PCDHA2, PCDHA3, PCDHA4, PCDHA5, PCDHA7, PCDHA8, PCDHA9, PCDHAC1, PCDHAC2, PCDHB4, PCF11, PCLO, PCMT1, PCNX2, PCOLCE, PCSK1, PCSK2, PCYOX1L, PCYT1A, PDCD5, PDE10A, PDE4DIP, PDLIM3, PDLIM4, PDLIM5, PDP1, PDPN, PDXP, PDZD11, PDZRN4, PEBP1, PELI2, PET100, PET117, PEX11B, PFDN4, PFKFB3, PFKM, PFN2, PGAM1, PGAM2, PGAM4, PGBD1, PGCKA1, PGF, PGGHG, PGM5, PGPEP1, PGR, PHACTR4, PHEX, PHF11, PHF19, PHF8, PHGDH, PHKA1, PHLPP1, PIEZO1, PIGF, PIGM, PIH1D1, PIK3CD, PIK3R1, PIK3R5, PIMREG, PIN1, PINK1, PIRT, PITHD1, PITPNB, PITPNM3, PITRM1, PJA1, PJA2, PKHD1, PKM, PLAAT1, PLAAT4, PLAU, PLCB1, PLCB3, PLCD1, PLCD3, PLCE1, PLCH1, PLCL2, PLD3, PLEKHA4, PLEKHA7, PLEKHB1, PLEKHG2, PLEKHH3, PLEKHM3, PLOD3, PLP2, PLPP1, PLTP, PLXDC2, PLXNB1, PLXNB2, PLXNC1, PMS2, PNMA2, PNMA3, PNMA6A, PNMA8A, PNMA8B, POC1B-GALNT4, PODN, POFUT1, POGLUT3, POLD1, POLDIP3, POLR3A, POLR3F, POMK, POP7, POU3F3, POU6F2, PPARA, PPARGC1B, PPEF1, PPFIA1, PPFIA2, PPFIBP2, PPIA, PPIH, PPM1D, PPME1, PPP1R13L, PPP1R14C, PPP1R15B, PPP1R18, PPP1R2, PPP2R1B, PPP3CA, PPP3CB, PRC1, PRCP, PREPL, PREX1, PRKAA2, PRKAG1, PRKAR1B, PRKCA, PRKCB, PRKCE, PRKCH, PRKN, PRKX, PRMT2IP, PRMT8, PROB1, PRPF38A, PRPF38B, PRR14, PRRG4, PRRT2, PRRX1, PSD2, PSG8, PSMA5, PSMB2, PSMB9, PSMC3, PSMD4, PSMG1, PSMG3, PTAFR, PTBP1, PTGDS, PTGES3L, PTGES3L-AARSD1, PTGS1, PTH2R, PTK2B, PTMA, PTPN13, PTPN3, PTPRCAP, PTPRR, PTPRT, PTRH2, PTTG1IP, PWWP2A, PWWP3B, PXDC1, PXN, QPCT, QRICH1, R3HDM1, R3HDM2, RAB11A, RAB13, RAB27B, RAB29, RAB2A, RAB3A, RAB3C, RAB42, RAB6B, RAB9B, RAD51B, RAG2, RAI14, RALGAPA2, RALYL, RAMAC, RAPGEF4, RARRES2, RASAL2, RASAL3, RASL11B, RASSF3, RASSF8, RASSF9, RB1CC1, RBFOX1, RBM11, RBM38, RBM47, RBMS2, RCBTB2, RDH12, RDH5, REEP4, RELA, RENBP, RERG, REST, RFPL1, RFX2, RFX4, RGL2, RGL3, RGMA, RGS4, RGS7, RHEBL1, RHO, RHOQ, RHOV, RIC3, RIDA, RIGI, RILPL1, RIMS1, RIMS2, RIN2, RIPK3, RIT1, RNASE6, RND2, RNF130, RNF175, RNF213, RNFT2, RNMT, ROBO2, ROCK1, ROM1, ROPN1B, RORB, ROS1, RP2, RPGRIP1L, RPH3A, RPS6KA1, RRAD, RRAGB, RRBP1, RREB1, RTF1, RTKN2, RTN1, RTN3, RTN4IP1, RUNDC3B, RUNX3, RWDD2A, RXFP1, RYR2, RYR3, S100A10, S100A11, S100A4, S1PR3, SAE1, SAFB2, SALL1, SALL2, SAMD12, SAMD4A, SAMD9L, SAMSN1, SAP25, SASH1, SASH3, SATB2, SCAI, SCAMP2, SCARA3, SCFD2, SCG3, SCG5, SCN2A, SCN8A, SDIM1, SDR16C5, SEC61A1, SEH1L, SEMA3A, SERINC1, SERINC4, SERPINA3, SERPINA5, SERPINB6, SERPINE1, SERPINF1, SERPINH1, SERPINI1, SERPINI2, SEZ6L2, SFMBT2, SFT2D2, SGIP1, SGPL1, SGTB, SH2D5, SH3BP2, SH3PXD2B, SHARPIN, SHC3, SHD, SHKBP1, SHROOM1, SIAE, SIDT1, SIGLEC1, SINHCAF, SIPA1, SIRT5, SIX5, SLA, SLC12A4, SLC15A3, SLC16A12, SLC16A14, SLC16A9, SLC1A6, SLC22A10, SLC22A17, SLC22A24, SLC22A25, SLC22A9, SLC25A12, SLC25A14, SLC25A26, SLC25A30, SLC26A4, SLC2A9, SLC30A3, SLC30A4-AS1, SLC35A1, SLC35D2, SLC35D4, SLC35F1, SLC36A1, SLC37A2, SLC38A3, SLC39A1, SLC39A10, SLC41A1, SLC43A3, SLC44A5, SLC45A1, SLC45A3, SLC47A2, SLC4A10, SLC4A11, SLC4A1AP, SLC4A2, SLC6A12, SLC6A17, SLC6A7, SLC7A11, SLC7A2, SLC7A4, SLC7A7, SLC8A3, SLC9A6, SLC9A9, SLCO3A1, SLCO4C1, SLFN11, SLFN12, SLITRK1, SMAD4, SMAP2, SMARCC1, SMC1A, SMC4, SMC5, SMO, SMOX, SMS, SMTN, SMYD2, SMYD3, SNAP23, SNAP25, SNAP47, SNAP91, SNCA, SNCG, SNRNP35, SNTG1, SNX18, SNX33, SOAT1, SOCS4, SOD2, SORBS1, SORBS3, SORCS1, SOWAHB, SOWAHC, SOX13, SOX9, SP1, SP100, SP110, SP140L, SPACDR, SPAG1, SPARCL1, SPATA13, SPATA21, SPATA31H1, SPECC1, SPEN, SPG21, SPHK1, SPIB, SPIN3, SPINT2, SPN, SPOCD1, SPON2, SPP1, SPPL2A, SPRYD7, SPTLC3, SPTSSB, SRGAP1, SRL, SRPX, SRRM4, SSC5D, SSPN, ST6GAL2, ST6GALNAC5, STAMBPL1, STAT3, STAT4, STAT5A, STAU2, STEAP3, STK10, STK32A, STK38, STK40, STMN2, STMN3, STOML1, STON2, STX12, STX1A, STX3, STXBP2, STXBP4, STXBP5, STXBP5L, STYK1, SUB1, SUPT3H, SUSD1, SV2A, SV2B, SVOP, SWAP70, SYBU, SYDE1, SYNE2, SYNE3, SYNGR1, SYNGR2, SYNGR3, SYNJ1, SYNJ2BP, SYNM, SYP, SYS1, SYT1, SYT10, SYT11, SYT13, SYT16, SYT4, SYT5, SYTL2, SYTL3, SZRD1, TAB2, TAC1, TADA1, TAF3, TAF9, TAFA1, TAGLN3, TAL1, TANC1, TAP1, TARBP1, TASP1, TAX1BP3, TBC1D2B, TBC1D30, TBC1D9, TBCC, TBL1X, TBP, TBX18, TBX19, TBX6, TBXAS1, TCEA3, TCEAL1, TCEAL7, TCEAL8, TCF12, TCF3, TCF7L1, TCF7L2, TCIRG1, TCP11L1, TDP1, TEAD1, TEAD2, TECTA, TEKT1, TENM2, TEP1, TESPA1, TET2, TEX261, TFEB, TGFB1, TGFB1I1, TGFB2, TGFBI, TGFBR2, TGFBR3, TGIF1, TGIF2, THEM5, THRB, THYN1, TIGD3, TIMELESS, TIMP1, TINAG, TJP2, TLN1, TLN2, TLR3, TLR5, TLR6, TLR7, TM2D3, TM4SF18, TMC6, TMC7, TMC8, TMED10, TMEFF1, TMEM106A, TMEM130, TMEM132B, TMEM132D, TMEM140, TMEM14A, TMEM150A, TMEM150C, TMEM156, TMEM163, TMEM169, TMEM170A, TMEM176A, TMEM178A, TMEM238L, TMEM266, TMEM268, TMEM273, TMEM39A, TMEM43, TMEM51, TMEM59L, TMOD3, TMPRSS3, TMSB10, TMSB15B, TMT1B, TNC, TNFRSF11A, TNFRSF12A, TNFRSF1A, TNFSF8, TNNT1, TNS1, TNS2, TOB2, TOMM20, TOMM70, TOR1A, TOR1AIP1, TOX, TP53, TP53INP1, TPD52, TPD52L1, TPI1, TPTE, TPX2, TRABD2A, TRAF3IP2, TRAPPC2L, TRAPPC6B, TREM2, TRHDE, TRIM22, TRIM34, TRIM37, TRIM38, TRIM47, TRIM5, TRIM52, TRIM54, TRIM56, TRIM6-TRIM34, TRIM8, TRIM9, TRIOBP, TRIP10, TRIP6, TRMT10B, TRO, TRPA1, TRPM3, TRPS1, TRPV2, TRPV3, TRUB1, TRUB2, TSNAX, TSPAN31, TSPAN7, TSPYL1, TSPYL5, TSSK2, TTC31, TTC39C, TTC5, TTC7A, TTC8, TTLL4, TTLL9, TUBGCP5, TUSC3, TUT4, TXNDC16, TYW2, UACA, UAP1L1, UBE2E3, UBE2M, UBE2T, UBL7, UBLCP1, UCHL1, UGDH, UNC119B, UNC13C, UNC13D, UNC5B, UNC5D, UNC79, UNC80, UQCR10, UQCRC2, UQCRH, UROS, USP11, USP14, USP43, USP47, USP5, UTRN, UTS2R, VAMP2, VAMP5, VAMP8, VANGL2, VASP, VAT1, VCAM1, VDAC1, VDAC3, VEGFB, VENTX, VEZF1, VGLL3, VGLL4, VIM, VIP, VKORC1, VPS13A, VPS33B, VSIG1, VSNL1, VSTM4, VSTM5, VWA1, WASF1, WASF2, WBP1L, WDFY2, WDFY4, WDR1, WDR17, WDR25, WDR47, WDR49, WDR7, WDR76, WEE1, WHRN, WIF1, WLS, WNK1, WNT10B, WWOX, WWTR1, XK, XKR4, YAP1, YBX1, YES1, YWHAB, YWHAG, ZBBX, ZBED3, ZBED6, ZBTB20, ZBTB37, ZBTB40, ZBTB5, ZBTB7B, ZC3H11A, ZC3H12C, ZC3HAV1, ZC4H2, ZDHHC23, ZFAND3, ZFAND4, ZFHX3, ZFHX4, ZFP36L1, ZFP36L2, ZFYVE27, ZHX2, ZIC1, ZIC2, ZIK1, ZMYND10, ZNF133, ZNF143, ZNF155, ZNF19, ZNF20, ZNF215, ZNF217, ZNF223, ZNF23, ZNF233, ZNF234, ZNF25, ZNF28, ZNF37A, ZNF382, ZNF385B, ZNF391, ZNF395, ZNF423, ZNF431, ZNF461, ZNF516, ZNF592, ZNF600, ZNF621, ZNF664, ZNF69, ZNF711, ZNF721, ZNF737, ZNF768, ZNF860, ZNHIT6, ZNRF3, ZRANB3, ZWILCH
